Gene lists read by software from the paper's tables and supplementary files (Rummagene). Names were converted to human gene symbols, whatever the organism studied; row order is not kept.

Genes (8): TIMM8A DIAPH1 AIFM1 OTOF ATP1A3 FDXR TWNK OPA1
Column: 13023_2025_4040_MOESM1_ESM.docx-1-AN_gene

Paper: PMC12534986
